Paper: PMC8059806 (part 26 of 52)
Gene lists read by software from the paper's tables and supplementary files (Rummagene). Names were converted to human gene symbols, whatever the organism studied; row order is not kept.

Column: pone.0249406.s001.xlsx-2292-Unnamed_1
Genes (1826): A2M, AARS1, ABAT, ABCA7, ABCB10, ABCC10, ABCC3, ABCC5, ABCD4, ABCG4, ABHD17B, ABHD6, ABR, ABT1, ACBD3, ACBD7, ACER3, ACOT13, ACSBG1, ACTG1, ACTN1, ACTR2, ACVR1, ACVR2A, ACVR2B, ADAM19, ADAT1, ADAT2, ADCY2, ADCY6, ADCYAP1, ADGRB1, ADGRL2, ADGRL4, ADHFE1, ADI1, ADPGK, AEBP1, AEBP2, AFAP1L2, AGGF1, AGPAT1, AGPAT5, AGXT, AHCYL1, AHCYL2, AHI1, AIF1, AIFM1, AK3, AKAP10, AKAP7, AKIRIN1, AKT1S1, ALDH1A1, ALDH7A1, ALDOB, ALG2, ALKBH2, ALLC, ALOX5, ALPK2, ALYREF, AMIGO1, AMOTL1, AMT, ANGPT2, ANGPTL2, ANHX, ANK3, ANKH, ANKMY2, ANKRD16, ANKRD17, ANKRD28, ANKRD40, ANKS4B, ANPEP, ANXA5, ANXA8, AP1G1, AP1M2, AP3S2, APBA2, APBB1IP, APH1A, API5, APLF, APLNR, APOBEC3A, APOL3, APOLD1, AQP8, ARF5, ARFGAP2, ARFGAP3, ARHGAP10, ARHGAP18, ARHGAP42, ARHGEF11, ARIH1, ARL11, ARL13A, ARL6, ARLN, ARMC1, ARMC7, ARPP21, ARRDC2, ARRDC3, ARRDC5, ART5, ASAP1, ASB16, ASB3, ASPN, ATAD5, ATCAY, ATF6, ATG13, ATP2A3, ATP2B1, ATP5MG, ATP6V0A1, ATP6V0A2, ATP6V1A, ATP6V1B2, AVPI1, B3GAT3, B3GNT5, B4GALNT1, B4GALT1, BABAM1, BABAM2, BAG4, BAIAP2, BAMBI, BARD1, BAZ1B, BAZ2A, BBS9, BCAT1, BCAT2, BCL2L14, BCL2L2, BCL7B, BCO2, BCORL1, BEST1, BHLHE40, BICD1, BIN2, BIN3, BLK, BLOC1S5, BMP4, BMPER, BMS1, BOD1, BOLA1, BORCS5, BORCS7, BPIFC, BRMS1, BSG, BTF3L4, BTK, BTNL2, BTRC, BZW2, C17orf75, C1QTNF1, C1R, C2CD2L, C6, C8A, CA13, CA5B, CACNB3, CACNG4, CALML4, CAMK2B, CAMK2D, CAMSAP2, CANX, CAPN5, CARD6, CASP3, CASP9, CAST, CAVIN1, CBFA2T2, CBLN1, CBR4, CBX6, CCDC117, CCDC136, CCDC17, CCDC28B, CCDC39, CCDC43, CCDC69, CCDC73, CCDC85C, CCDC86, CCDC90B, CCN5, CCNA1, CCNC, CCNG2, CCNI2, CCNT2, CCT3, CD14, CD1A, CD27, CD300LG, CD302, CD38, CD3E, CD44, CD47, CD5, CD99, CDC40, CDC42, CDC42BPA, CDC42BPG, CDC42EP4, CDCA3, CDH15, CDK16, CDK19, CDK3, CDK9, CDKN1B, CDKN2AIP, CDKN2B, CDKN2D, CDNF, CDON, CDR2, CDS2, CDV3, CDX1, CEACAM19, CEBPZ, CENPA, CENPI, CEP85, CERS4, CES4A, CETN3, CFAP100, CFP, CFTR, CGGBP1, CGREF1, CHAC1, CHD2, CHID1, CHMP1A, CHMP4B, CHPF, CHST14, CHTF8, CHUK, CHURC1, CIAO1, CIDEB, CIDEC, CIMAP3, CINP, CIPC, CIRBP, CISH, CITED2, CKM, CLCC1, CLCN4, CLDN11, CLDN2, CLDN5, CLIC4, CLIP1, CMC1, CMTM5, CNDP2, CNMD, CNOT2, CNOT6, CNOT8, CNOT9, CNTN4, CNTNAP4, COG7, COL15A1, COL2A1, COL4A1, COL6A2, COL6A6, COL8A1, COLGALT1, COLQ, COMMD8, COPS7B, COQ10B, COQ2, CORO2A, COX10, CPM, CREB3L3, CREBL2, CRELD2, CRIPT, CRISPLD2, CRTAM, CRY2, CS, CSDC2, CSE1L, CSGALNACT1, CSNK1D, CSNK1G2, CSNK2A2, CSPG4, CSRNP3, CSRP1, CSTF2, CTCF, CTDNEP1, CTDSPL, CTHRC1, CTNS, CTSB, CTSL, CTU1, CTXN3, CUX2, CWC25, CX3CR1, CXCL13, CXCR6, CYB561, CYB5R1, CYBB, CYP19A1, CYP26A1, CYP2U1, CYP4A22, CYP8B1, CYTH4, D2HGDH, DAAM1, DAB2, DAPP1, DARS1, DAZAP2, DAZL, DBF4, DBH, DBNDD2, DBP, DBX2, DCAF17, DCLK1, DCP1A, DCP1B, DDAH1, DDB2, DDHD2, DDI1, DDIT4L, DDN, DDX19A, DDX23, DDX3X, DDX56, DDX6, DEDD2, DEF6, DENND11, DFFA, DFFB, DGAT2, DHCR24, DHCR7, DHX32, DHX57, DIAPH3, DIP2B, DIRAS2, DKK2, DLG3, DLG5, DLL4, DLX3, DLX4, DLX6, DMWD, DNAJB1, DNAJC12, DNAJC16, DNAJC18, DNAJC27, DNAJC6, DNAJC7, DNASE1L2, DNLZ, DNTTIP1, DOCK8, DPF2, DPH1, DPH3, DPYSL2, DPYSL4, DPYSL5, DRGX, DSCC1, DSTYK, DTNA, DTX1, DTX3, DUOXA1, DUS4L, DUSP26, DUSP3, DYNLL2, E2F4, E2F6, E4F1, EBAG9, ECEL1, ECHDC1, ECHS1, ECSCR, EDN1, EDNRA, EDNRB, EDRF1, EED, EFCC1, EFEMP2, EFNA3, EFTUD2, EGFR, EIF2AK3, EIF2B1, EIF2S3, EIF4H, EIF5A, ELAC2, ELAPOR2, ELK1, ELMO2, ELMOD2, ELOVL4, ELP2, EME1, EMILIN1, EML4, ENDOU, ENO4, ENPP4, ENSA, ENTPD8, ENTR1, EOGT, EPB41, EPCAM, EPN3, EPS15, EPS8L1, ERAP2, ERLIN1, ERLIN2, ERO1B, ERP27, ESF1, ESRP1, ESS2, ETV4, EVI5L, EXOC1, EXOSC10, EXOSC2, EXTL2, EYA2, EZH1, F11, F11R, F13A1, F2RL3, F3, F9, FAABTP, FABP4, FADS2, FAH, FAM110D, FAM117B, FAM120C, FAM124B, FAM149B1, FAM162B, FAM167A, FAM168B, FAM184B, FAM185A, FAM20B, FAM234A, FAM32A, FAM3C, FAM53C, FAR2, FAS, FBF1, FBLIM1, FBN2, FBXL16, FBXL17, FBXL2, FBXL20, FBXO10, FBXO17, FBXO36, FBXO38, FBXO44, FBXW7, FCGR3A, FCHSD1, FDFT1, FEM1A, FEN1, FGF11, FGF2, FGFR2, FH, FHOD3, FITM2, FKBP1A, FKBP2, FKBP5, FKBP6, FKRP, FLACC1, FLCN, FLNB, FLRT3, FMO2, FMO5, FMOD, FMR1, FN1, FN3KRP, FNBP1L, FNTA, FNTB, FOXJ1, FOXP1, FOXS1, FRMD4B, FRMD6, FSCN1, FSHB, FUCA1, FUNDC1, FUT1, FXYD1, FXYD6, FYN, G6PC1, GABARAPL1, GABBR1, GABRB3, GABRP, GADD45G, GADL1, GALNT1, GALNT14, GAS7, GATA3, GATA4, GATM, GCK, GCLM, GCNT1, GCNT2, GCNT3, GDAP1, GDI2, GDPD5, GET1, GFPT2, GFRA1, GFRA3, GGCT, GIGYF2, GIMAP1, GIMAP7, GIN1, GIPC1, GIT2, GJB2, GLB1L3, GLCE, GLDC, GLG1, GLIPR2, GLO1, GLS2, GLT8D1, GLTP, GLYR1, GMIP, GMNN, GNAI1, GNAI3, GNAL, GNG3, GNG4, GNMT, GOLGA1, GOLGA4, GOLGA5, GOSR2, GPAM, GPAT4, GPATCH1, GPD2, GPM6B, GPR162, GPR17, GPR21, GPRC5A, GPT2, GPX7, GRAMD2B, GRB7, GRHL1, GRIA2, GRK5, GRPEL1, GRPEL2, GSDME, GSKIP, GSTA3, GSTM2, GTF2E2, GTF3C2, GTF3C5, GTPBP1, GTPBP4, GUCY1B1, GZMA, H2BC3, HABP2, HACD2, HACD3, HACD4, HASPIN, HAUS2, HAVCR2, HCFC2, HCLS1, HERPUD2, HES2, HES6, HEY2, HIF3A, HLA-DQA1, HLCS, HLTF, HMBOX1, HMG20B, HMGN2, HMGN4, HNF4G, HNRNPA2B1, HNRNPDL, HNRNPUL1, HPCA, HPCAL4, HR, HRAS, HS6ST1, HSD3B7, HSF1, HSPA12B, HSPA4, HTR4, ICAM5, ID2, IFFO1, IFI30, IFT54, IGF2BP3, IGFBPL1, IKBKB, IL10RB, IL12RB1, IL16, IL17RB, IL22RA1, IL27, IL3, IL4R, IL6R, ILDR1, IMPA1, IMPACT, IMPDH1, INO80C, INPP5D, INPP5K, INTS4, INTS7, IP6K1, IQCE, IQCK, IQGAP1, IRX2, ISG20L2, ISL2, ISM1, IST1, ITFG1, ITGA4, ITGA5, ITGA6, ITGAD, ITK, ITM2C, ITPKC, ITPRID2, ITPRIP, JDP2, JOSD1, JPH1, JPT1, KANK2, KANSL1, KANSL2, KCNB1, KCNE4, KCNE5, KCNJ10, KCNJ11, KCNJ12, KCNJ2, KCNK17, KCNMB1, KCNMB4, KCNN2, KCTD10, KCTD15, KCTD20, KCTD5, KCTD7, KCTD9, KDM3B, KDM6A, KDR, KDSR, KHDC4, KHDRBS2, KIAA1143, KIF15, KIF17, KIF2C, KIF9, KIT, KLF1, KLF10, KLF11, KLF8, KLHDC1, KLHL2, KLHL33, KNOP1, KRR1, KRT71, KRT73, KRT74, KRT75, KRT79, KYAT1, LAMA2, LAMP5, LAMTOR3, LANCL1, LAPTM4B, LAT2, LBH, LBP, LCORL, LDHD, LENEP, LENG8, LEPROT, LFNG, LGALS3BP, LGALSL, LHFPL2, LHFPL4, LHPP, LHX3, LIG4, LIMK2, LIN52, LIN7B, LIPA, LITAF, LIX1, LMBR1, LMO2, LMX1B, LOXL2, LPAR1, LPAR2, LPCAT4, LPL, LRATD2, LRG1, LRIG2, LRPAP1, LRR1, LRRC10, LRRC20, LRRC3, LRRFIP1, LRRN4CL, LSG1, LSM10, LSM12, LSM5, LSS, LTBP3, LTBR, LUC7L, LUC7L3, LY6G5B, LYPLA1, LYPLAL1, LYRM2, LYSMD1, LZTS3, MACROH2A1, MACROH2A2, MAD2L1, MAK16, MAL2, MALL, MAN2A2, MAOB, MAP3K13, MAP3K3, MAP3K8, MAP6D1, MAPK14, MAPKAPK3, MAPRE3, MARCHF3, MARCHF7, MARCHF8, MARK1, MARK2, MARS2, MASP2, MAT2A, MATN2, MATR3, MAVS, MBD4, MBLAC2, MBNL2, MBTPS1, MCM3, MCRS1, MEA1, MED11, MEIG1, MEOX1, MEST, METTL13, METTL14, MFSD2A, MGAT1, MGAT4B, MGRN1, MIA3, MICOS13, MICU2, MID1, MIER1, MIGA2, MINDY1, MINDY2, MINK1, MIPOL1, MITF, MLX, MMP15, MMP19, MMP20, MNAT1, MOB1A, MOB3B, MOB3C, MOB4, MOCS3, MON1B, MORC3, MOSPD3, MPHOSPH8, MPZ, MPZL1, MPZL2, MRE11, MRFAP1, MRPL14, MRPL15, MRPL40, MRPL49, MRPL50, MRPL54, MRPL57, MRPS11, MRPS18B, MRPS21, MRPS9, MRTFB, MS4A13, MS4A7, MSC, MSL1, MSR1, MSS51, MTA3, MTARC2, MTCH2, MTHFS, MTMR10, MTMR3, MTMR9, MTPN, MTRFR, MTTP, MUL1, MUS81, MUSK, MXRA8, MYADML2, MYBL2, MYL11, MYL12B, MYL9, MYNN, MYO10, MYO1C, MYO7A, MYOG, MYOZ3, MYPN, NAA15, NAA50, NAB1, NAGA, NAGLU, NAIF1, NAPG, NARF, NARS1, NAT9, NAXE, NBL1, NCALD, NCAPD3, NCAPG2, NCBP1, NCBP2, NCEH1, NCF4, NCKAP1L, NCOA7, NDE1, NDEL1, NDFIP2, NDN, NDOR1, NDP, NDRG4, NDST1, NECAP1, NECAP2, NEDD4L, NEIL1, NEK4, NEU3, NEURL4, NF1, NFE2L1, NFYA, NHLRC2, NID1, NIPSNAP1, NIPSNAP2, NKAPL, NKX2-1, NLGN2, NLGN3, NMNAT2, NNAT, NOD2, NOL10, NOP10, NOXA1, NPC1, NPC2, NQO1, NR2F6, NR4A1, NRAS, NRBF2, NRBP2, NRIP3, NRSN2, NRXN2, NSD3, NSDHL, NSG2, NSUN2, NSUN6, NT5C2, NUBP2, NUDCD3, NUDT11, NUDT3, NUDT4, NUDT5, NUDT7, NUP58, NWD1, OAS2, OCRL, OGDHL, OGFOD2, OGT, OLFM1, OLFML3, OMA1, OPCML, ORC2, ORMDL3, OSBP2, OSBPL10, OSBPL11, OTOGL, OTUB2, OTUD4, OTULIN, OTX2, OXA1L, OXLD1, P2RY12, P3H2, P3H3, P4HA2, P4HA3, PABIR1, PAFAH2, PAGR1, PAIP2, PAK1, PAK6, PALB2, PALS1, PAOX, PARG, PARP11, PARP14, PATZ1, PC, PCDH1, PCDHA13, PCGF5, PCK1, PCMTD2, PCNP, PCOLCE2, PCTP, PDC, PDCL, PDE1B, PDE4DIP, PDE6A, PDE8B, PDF, PDXDC1, PDYN, PDZK1IP1, PEA15, PEAR1, PEBP1, PEG10, PELI1, PEX10, PEX11B, PEX19, PGM2, PGPEP1, PGRMC2, PHF2, PHF5A, PHLDB2, PHTF2, PHYKPL, PI4K2A, PI4K2B, PI4KB, PID1, PIGU, PIK3CG, PIK3R2, PIN1, PIP4P1, PIP5K1A, PITX3, PKIA, PKIG, PKN2, PLA2G12A, PLA2G15, PLA2G2F, PLA2R1, PLAC9, PLAU, PLCB3, PLCD4, PLCL2, PLCXD3, PLEKHA3, PLEKHB2, PLEKHF2, PLEKHG5, PLEKHM2, PLIN1, PLP2, PLPP7, PLSCR4, PLVAP, PLXNC1, PMM1, PMM2, PMPCB, PNCK, PNKD, PNMA8A, PNN, PNPLA1, PNPLA2, PODXL, POGZ, POLD3, POLD4, POLE3, POLR1B, POLR2H, POLR2K, POLR3A, POLR3B, POLR3F, POLR3GL, POM121L2, POMGNT1, POMK, PON3, POR, POSTN, POU2AF1, POU6F2, PPCDC, PPCS, PPFIA4, PPFIBP2, PPIL1, PPIL4, PPIP5K1, PPM1A, PPM1G, PPP1CC, PPP1R14C, PPP1R16B, PPP1R27, PPP2R5B, PPP2R5C, PPP6C, PPT1, PRDX2, PRELID1, PRELP, PRKAA1, PRKAB1, PRL, PRLR, PRNP, PRPF40B, PRPS1, PRRC2B, PRRG2, PRRT1, PRRX2, PRSS35, PRUNE2, PRXL2B, PSAPL1, PSAT1, PSEN1, PSMA2, PSMB11, PSMD3, PSMD5, PSME1, PSME3IP1, PSME4, PTAFR, PTDSS1, PTGDR, PTGES2, PTGS2, PTK2, PTK7, PTPMT1, PTPN11, PTPN7, PTPN9, PTPRG, PTPRH, PTPRU, PTS, PTTG1IP, PUS7, PXMP4, PYGO2, QRICH1, QRSL1, R3HDM4, RAB18, RAB19, RAB1A, RAB25, RAB26, RAB28, RAB29, RAB33B, RAB3C, RAB3IL1, RAB40B, RAB40C, RAB6B, RAB7B, RAB8B, RABEP1, RABEP2, RABGAP1, RABGEF1, RABL2B, RABL3, RAD18, RAD21, RAD51, RAD51AP1, RAG2, RALBP1, RANBP3, RAP1B, RAP2C, RAPGEF2, RARG, RASA1, RASEF, RASGRP3, RASL10A, RASL11B, RASSF5, RB1, RBBP4, RBBP9, RBFA, RBM10, RBM11, RBM17, RBM28, RBMS2, RBP4, RCN1, RCSD1, RDH13, RECQL, RECQL5, REEP2, REEP5, RELCH, RELT, REM1, REXO1, RFC2, RFC5, RFK, RFWD3, RFX4, RFX6, RFXANK, RGR, RGS1, RGS13, RGS16, RGS7BP, RHBDD2, RHOB, RHOJ, RHOT1, RHOU, RICTOR, RILPL1, RIPK3, RIT1, RLBP1, RNASET2, RND1, RNF114, RNF122, RNF135, RNF144B, RNF20, RNF220, RNF24, RNF4, RNF44, RNF8, RNFT1, RPAIN, RPAP3, RPE65, RPH3AL, RPL15, RPL35, RPL7, RPRD1B, RPRML, RPS19BP1, RPUSD4, RRAD, RRBP1, RRM2, RRP8, RSPO1, RSPRY1, RSRC2, RSRP1, RTL8C, RTN4, RUBCNL, RUNDC3B, RWDD2B, RXRB, S100B, S1PR5, SALL2, SAMD8, SASH3, SCAMP2, SCARB2, SCD5, SCLT1, SCN2A, SCN4B, SCN8A, SCRN1, SDC3, SDCBP, SDHA, SDHAF1, SDR9C7, SEC11C, SEC22C, SELENOT, SELP, SEMA4G, SEMA6A, SENP6, SEPTIN1, SEPTIN10, SEPTIN11, SERINC2, SERPINB9, SERPINH1, SERTAD4, SETMAR, SF1, SFRP1, SFRP4, SFTPC, SGCB, SGO1, SGPL1, SGTA, SH2B3, SH2D3C, SH3BGRL, SHC1, SHE, SHTN1, SIDT2, SINHCAF, SIRPA, SIRT3, SIRT6, SKAP2, SLAMF6, SLC11A2, SLC12A4, SLC12A7, SLC14A1, SLC17A2, SLC17A3, SLC17A7, SLC1A3, SLC22A11, SLC22A23, SLC22A5, SLC25A14, SLC25A20, SLC25A25, SLC25A26, SLC25A29, SLC25A30, SLC25A34, SLC25A41, SLC25A44, SLC25A5, SLC27A4, SLC28A1, SLC28A2, SLC2A2, SLC2A3, SLC30A7, SLC35A5, SLC35B2, SLC35D1, SLC36A1, SLC37A2, SLC37A3, SLC38A10, SLC38A12, SLC38A2, SLC38A3, SLC39A14, SLC40A1, SLC43A2, SLC46A2, SLC48A1, SLC52A3, SLC5A6, SLC5A7, SLC60A1, SLC6A15, SLC6A7, SLC75A1, SLC7A10, SLC7A14, SLC7A6, SLC7A6OS, SLC7A7, SLC7A8, SLC9A4, SLCO2B1, SLTM, SLU7, SMAD5, SMARCD2, SMG5, SMG8, SMURF1, SMYD1, SNAI1, SNAP23, SNAPC2, SNAPC4, SNED1, SNF8, SNX11, SNX16, SNX20, SNX27, SNX4, SOAT2, SOCS5, SOD1, SORL1, SP140L, SP7, SPAG11B, SPARC, SPATA2, SPEN, SPINK7, SPINT1, SPN, SPOCK2, SPON1, SPOP, SPPL3, SPRY4, SPRYD4, SPSB4, SPTBN5, SPTY2D1, SRC, SREBF1, SRI, SRP14, SRP72, SRSF1, SS18, SSB, SSNA1, SSR1, ST14, ST6GALNAC1, ST6GALNAC2, ST7, ST8SIA4, STAC, STAT3, STC1, STIM1, STIM2, STK11IP, STK3, STK35, STK4, STN1, STOML2, STON1, STPG1, STX18, STX1A, STX6, STXBP1, STXBP4, SULT4A1, SUMF2, SUPT7L, SUSD2, SUSD4, SUV39H1, SUV39H2, SV2B, SYNDIG1, SYNDIG1L, SYNJ1, SYP, SYT11, SYT13, TADA3, TAGAP, TAMALIN, TAP1, TAPBPL, TARBP2, TARDBP, TARS2, TBC1D1, TBX18, TBXA2R, TCAF1, TCF12, TCF23, TCF7L2, TCFL5, TCHHL1, TCHP, TCIRG1, TCN2, TCTN1, TDO2, TDRD6, TEC, TENT4A, TEX30, TFAP2C, TFB1M, TFEC, TGFB3, TGIF1, TGM5, THAP11, THAP3, THAP8, THEM4, TICAM2, TIMM22, TIMP2, TIPE2, TKTL1, TLE3, TLK2, TLR10, TLR4, TM2D2, TM4SF1, TM9SF4, TMBIM4, TMCC1, TMCO5A, TMEM120B, TMEM128, TMEM129, TMEM130, TMEM138, TMEM140, TMEM141, TMEM144, TMEM150A, TMEM161B, TMEM167A, TMEM168, TMEM176B, TMEM177, TMEM179B, TMEM198, TMEM215, TMEM220, TMEM231, TMEM25, TMEM250, TMEM278, TMEM37, TMEM38A, TMEM41A, TMEM41B, TMEM43, TMEM44, TMEM45B, TMEM81, TMEM86B, TMEM97, TMEM9B, TMOD1, TMOD2, TMX2, TNF, TNFSF18, TNK2, TNPO3, TNRC6B, TNS4, TOLLIP, TOP2B, TOR1A, TOR1AIP2, TPD52, TPPP3, TPX2, TRADD, TRAF5, TRAIP, TRAK1, TRARG1, TRIB1, TRIB2, TRIM10, TRIM37, TRIT1, TRMT13, TRMT1L, TRPS1, TRRAP, TSC22D1, TSEN54, TSKU, TSLIG3A, TSPAN17, TSPAN9, TSPOAP1, TTC14, TTC22, TTC3, TTC9, TTF1, TTLL11, TTLL3, TUBAL3, TUBGCP4, TUFT1, TULP3, TUT4, TXNDC12, TXNRD3, TYK2, TYW3, U2AF1L4, UBE2D3, UBE2F, UBE2H, UBE2L3, UBE2L6, UBE2Q1, UBE3A, UBL3, UBL4B, UBR7, UFD1, UGT3A1, UGT8, ULK2, UNC45A, UNK, UPK1B, UQCR10, USH1C, USP10, USP20, USP22, USP28, USP30, USP38, USP40, USP46, USP48, UTP11, VAMP3, VAMP5, VARS2, VAT1, VAT1L, VCAM1, VCL, VCP, VEGFB, VEZF1, VIPAS39, VIPR1, VMA21, VMAC, VOPP1, VPS25, VPS36, VPS45, VPS4A, VPS54, VRK1, VSX1, VTI1B, VWA1, VWA3B, WASF3, WBP2NL, WDHD1, WDR3, WDR75, WFIKKN2, WIPF1, WLS, WNT11, WNT3A, WTAP, YAF2, YARS1, YARS2, YEATS2, YIPF2, YKT6, YLPM1, YTHDF2, YTHDF3, ZACN, ZAP70, ZAR1, ZBP1, ZBTB21, ZBTB43, ZC3H10, ZC3H18, ZDHHC16, ZDHHC17, ZDHHC5, ZDHHC9, ZFAND2A, ZFAND3, ZFAND4, ZFP3, ZFP36L1, ZFTRAF1, ZGPAT, ZMAT4, ZMYM6, ZMYND8, ZNF133, ZNF142, ZNF148, ZNF189, ZNF19, ZNF263, ZNF266, ZNF362, ZNF408, ZNF410, ZNF423, ZNF438, ZNF500, ZNF554, ZNF592, ZNF644, ZNF7, ZNF706, ZNF740, ZNF784, ZNF830, ZNHIT3, ZNRF1, ZPBP2, ZSWIM7, ZSWIM8, ZWILCH

Column: pone.0249406.s001.xlsx-2292-Unnamed_2
Genes (450): ABHD17C, ACBD3, ACHE, ACSL5, ACVRL1, ADAM19, ADGRD1, AFMID, AKAP6, ALDH8A1, ALG11, ALOX12, AMT, ANAPC13, ANGPTL2, ANKRD39, AP1M2, APOBEC2, APOL3, APOLD1, ARHGEF39, ARL11, ARL6IP5, ARLN, ARMC7, ARMCX1, ASAP1, ASH1L, ATG13, ATN1, ATP13A1, ATP6V0B, ATP6V0D2, ATP6V1E1, ATXN2L, AUP1, AZGP1, B4GALT1, BATF3, BCAS1, BCKDHB, BNIPL, BSDC1, BUD31, C6orf89, CA13, CALML5, CAMK2N2, CAMSAP3, CBFA2T2, CBX6, CCDC127, CCDC43, CD19, CD27, CD38, CD58, CD86, CD99, CDC34, CDC42BPA, CDHR1, CDK5RAP3, CDNF, CDS2, CEP250, CHKA, CIAO1, CKAP2L, CKM, CLDN12, CLDN16, CLDND1, CLHC1, CLRN3, CLSTN3, CNDP1, CNGA2, CNOT9, COL6A1, COL6A2, COLGALT1, COPZ1, CORO2A, CPPED1, CRISPLD2, CRYZ, CSF1R, CST7, CTC1, CXCL17, CYB561, CYFIP2, CYP19A1, CYP2R1, CYP2S1, DCPS, DCTD, DDIT4L, DDR2, DDX23, DEXI, DGKD, DHCR24, DNAJC24, DPP3, DPYSL4, DPYSL5, DTNA, DTNB, DTNBP1, ECHDC1, EDNRA, EFHD1, EGFR, EGR1, EIF2AK1, ELOVL5, EME1, EMP3, ENC1, EPHB3, ERAP2, ERCC6L2, ERG, ESRRA, ETV5, EXTL1, F13A1, F2RL2, FAM193B, FAM20B, FAM53C, FANCE, FAS, FASN, FBP1, FBXO36, FBXW2, FCHSD1, FECH, FGFR1, FHAD1, FHL1, FLNB, FMOD, FNDC5, FNTB, FSTL5, FUT1, FXR2, G0S2, GGA2, GIMAP5, GLYR1, GMFB, GNA12, GNAI2, GNAL, GPC1, GPT, GSDME, GSS, GTF2H1, GTPBP4, H1-3, HABP2, HAUS2, HDGFL1, HEYL, HLCS, HOMER3, HOXA9, HPD, HSD17B13, HSD17B14, HSDL1, ID1, IER2, IFT140, IGF2, IGFBP5, IGFBPL1, IL12RB1, IL1A, IL1B, IL2RA, IMPACT, IMPDH1, INTS4, IRF1, JAG1, JAM3, KCNJ10, KDR, KIAA0930, KIF3B, KLK10, KREMEN1, KRT78, LAD1, LAMP3, LARS2, LAT, LHX3, LHX5, LIG4, LITAF, LIX1, LMOD2, LRRC24, LTBP3, LUC7L3, LYPLA1, MAGEB16, MAMDC2, MAMSTR, MAP3K11, MAPK12, MAPK8, MBD2, MFN1, MIA, MICALL1, MMP1, MON1B, MOSPD1, MPST, MPV17L2, MRPS10, MTHFD2L, MTMR3, MTSS1, MYD88, MYO18A, MYO1D, MYOC, NAPB, NCOA4, NCS1, NDUFAF3, NDUFAF6, NEDD9, NEURL2, NFASC, NFIC, NFX1, NHERF2, NKD1, NKRF, NMNAT2, NOL10, NPHP4, NUDT4, NUDT7, OGT, ORAI2, ORMDL1, OXLD1, P2RX1, PAMR1, PAQR3, PARD6G, PARG, PARN, PARP11, PDE4DIP, PDHA1, PDK4, PDLIM7, PDXDC1, PEA15, PEX6, PGPEP1, PHC2, PHF20, PHF5A, PHLDA1, PHOSPHO1, PHYHIPL, PIGM, PIGQ, PIR, PLA2G2A, PLA2G4B, PLBD2, PLCL2, PLEKHA8, PLPBP, PLPP3, PLVAP, PLXNA4, POLE3, POLR2D, POMC, PPFIA4, PRELP, PRICKLE1, PRKAG3, PRSS8, PRUNE1, PSMB11, PSMD11, PTGES2, PTPRS, PTRH1, PYM1, QDPR, QPCTL, RAB28, RAB35, RAB5C, RAB6A, RABGAP1, RADX, RANBP10, RAP2B, RAPGEF2, RASD1, RASL10A, RASSF5, RBPMS2, RCSD1, RDH13, RFC1, RFC5, RGS5, RHOD, RICTOR, RILPL1, RIPK4, RNASE4, RNF185, RNF8, ROGDI, RPUSD4, RUBCNL, S1PR3, SBNO2, SCAMP5, SCAND1, SCRIB, SCRN1, SCYL3, SEC23A, SELENOO, SELPLG, SENP2, SERTAD3, SF3B1, SGCA, SGCB, SGSM2, SH2D4A, SHMT2, SIGLEC10, SIPA1L1, SIX1, SLBP, SLC16A6, SLC1A4, SLC25A34, SLC25A35, SLC2A3, SLC38A12, SLC38A2, SLC6A1, SMAP2, SMTNL2, SMYD5, SND1, SORT1, SP140L, SP7, SPATA2, SPATA2L, SPN, SPSB1, SPTAN1, SPTBN5, SRI, ST8SIA3, STARD9, STAT2, SULT2A1, SUSD4, SVIL, TADA2A, TAPBPL, TBCEL, TBK1, TBL1XR1, TENT5B, TERF2IP, TFB1M, TGFB1I1, TICRR, TINF2, TLE3, TM7SF3, TMEM109, TMEM119, TMEM129, TMEM214, TMEM81, TMEM97, TMLHE, TNFRSF1A, TNFSF13, TNS3, TOE1, TOLLIP, TPM3, TRIB1, TRIM29, TSPAN11, TSPAN14, TTC22, TTI1, TTLL12, TUBAL3, TYK2, UBA5, UBE2S, UGT3A1, UHRF1, UPK1A, UPK1B, URB2, URM1, USP53, USP8, UTP14A, UTP25, VEGFB, VPS26B, VPS53, VSTM1, XBP1, XPO6, YRDC, YTHDF1, ZDHHC1, ZNF142, ZNF19, ZNF3, ZNF362, ZNF644, ZXDC, ZZEF1

Column: pone.0249406.s001.xlsx-2316-Unnamed_1
Genes (717): AARD, ABHD12, ACADS, ACAP3, ACKR3, ACO2, ACSS2, ACTR3B, ADCY2, ADCY7, ADGRB1, ADGRD1, ADIG, ADORA1, AFMID, AHCY, AKAP10, ALDH1L1, ALDH4A1, ALOX12, ALPI, AMPD2, ANGPTL7, ANKIB1, ANKS1A, ANKS3, ANXA6, APLNR, APOA1, APRT, AQP1, AQP2, AREL1, ARHGAP1, ARHGEF4, ARHGEF7, ARMC7, ARPC5, ASAH1, ASAP1, ASB6, ATG13, ATG4B, ATG7, ATG9A, ATP2A3, ATP5F1D, ATP6V0E2, ATP6V1D, ATP9B, ATPAF2, ATXN7L3, AVPI1, AXIN2, B4GALNT3, B4GALT1, BAG3, BAMBI, BCL2L1, BCL2L11, BLCAP, BRD3, C1QTNF1, C2CD2L, C6orf89, C8G, CABLES1, CACHD1, CACNA1S, CACNG1, CACNG3, CAMK2G, CAMK2N2, CAMSAP3, CAPN8, CAPZB, CARD11, CASP9, CAVIN4, CBLN2, CC2D1A, CCDC116, CCDC117, CCDC120, CCDC183, CCDC32, CCDC85C, CCL16, CCND3, CD28, CD72, CD83, CD99L2, CDA, CDC42BPG, CDC42EP4, CDK6, CDS2, CEP85, CERS4, CFL1, CHAD, CHD2, CHMP1A, CHMP7, CHPF, CHRNA1, CHST10, CIAO3, CIRBP, CITED4, CKM, CLEC11A, CLEC3B, CLK2, CLK3, CLN6, CLSTN1, CNNM2, COBL, COL4A5, COL5A1, COL6A1, COLGALT1, COMMD5, COPE, CPLANE2, CREBL2, CRISPLD2, CRTC2, CRY2, CSDC2, CSK, CSMD1, CTHRC1, CTNNA1, CTNS, CUEDC1, CYB5R3, D2HGDH, DAP, DAPP1, DBH, DCAF12, DCAF7, DCTD, DDN, DDX31, DDX56, DECR2, DELE1, DEXI, DGKD, DHX35, DHX58, DIS3L2, DLL4, DMP1, DNAJC11, DNMT3A, DOK6, DPH1, DPYSL2, DPYSL4, DRD2, DUS1L, DUSP7, ECE2, EDN1, EFHD2, EFNB2, EFS, EHD2, EHMT1, EIF2AK1, EIF4E3, EIF4EBP1, ELOA, EMC10, EME1, EMX1, EPN1, EPN3, EPS15L1, ERBB3, ERRFI1, ETNPPL, EVI5L, EXTL1, EZH1, FADS2, FAM131C, FAM167A, FAM193B, FAM32A, FASN, FASTKD3, FBH1, FBXL14, FBXL16, FBXO21, FERMT1, FGD5, FHL3, FKBP8, FLACC1, FLNB, FNDC8, FOSB, FOSL2, FOXA3, FSTL1, FUZ, FXYD6, FXYD7, FZD1, G0S2, GABARAPL1, GABRA1, GADD45B, GADD45G, GALNT14, GALNT16, GALNT2, GAN, GATA2, GATA4, GATAD2A, GATD1, GBGT1, GDAP1L1, GDPGP1, GFER, GINS4, GIPC1, GJC2, GLB1L2, GLI1, GLRA1, GNA12, GNG7, GOLGA1, GOLGA7B, GON4L, GPAT4, GPATCH2, GPC1, GPR137, GPR143, GPR37L1, GPS1, GRAMD2A, GRK6, GSDMC, GSTM1, GSTT1, GTF3C1, GTPBP1, GTPBP2, GUCA2A, H1-0, H2AJ, HABP2, HAUS5, HDGFL1, HIP1R, HLA-DQA1, HMGCL, HR, HRK, HSPB2, ID1, IDH2, IER2, IFT38, IGDCC3, IGF2, IGFBP2, IL12RB1, IL34, IL4R, IMPA1, IMPDH1, INPP5K, IQCE, ISCA1, ISG20L2, ISOC2, ITGA11, ITGAE, ITPKC, ITSN2, JAM3, JARID2, JOSD2, JPH1, KCNA2, KCNK7, KCNN4, KCTD10, KCTD15, KCTD5, KCTD7, KHNYN, KIAA0930, KLF15, KLHL12, KLHL18, KLHL21, KRI1, KRT80, LAT, LBH, LCMT1, LDLR, LENEP, LENG8, LEP, LGMN, LHX3, LHX5, LIMK2, LIMS2, LMO4, LOXL1, LRRC10B, LSM2, LTBP2, LTBR, LTC4S, LYVE1, LZTS3, MAF1, MAG, MANBAL, MAP2K4, MAP3K14, MAP6, MAP7D1, MAPK14, MAPK7, MAPK8IP3, MAPKAP1, MARCHF8, MAT1A, MBD6, MBP, MCAM, MCOLN1, MDGA1, MED19, MED28, MEI1, MFAP2, MFGE8, MFSD6, MGAT4B, MID1IP1, MIDEAS, MIGA2, MKS1, MMP17, MOB3B, MOCS1, MOK, MORF4L2, MORN3, MPEG1, MRAS, MRO, MRPL37, MRPL49, MRTO4, MSX1, MTF1, MTMR3, MTMR6, MUC1, MUL1, MUSK, MXRA8, MYH10, MYH7, MYH9, MYL3, MYLK2, MYMK, MYO1D, MYO9B, MYOD1, MYOZ3, N4BP2L1, NACC1, NAGA, NAGPA, NAP1L4, NAT9, NCKAP1L, NDEL1, NDRG1, NDRG4, NFASC, NHERF1, NHERF4, NINJ1, NIPSNAP1, NKD1, NKX2-3, NME3, NOBOX, NOC2L, NOS3, NOSIP, NPR1, NPTX2, NR1H4, NRBF2, NRBP1, NRBP2, NTNG2, NUDT3, NUPR1, OAF, OCIAD2, OOSP1, OSR1, OTC, OTUB2, OVOL1, PACSIN1, PAQR3, PAQR4, PCID2, PCMTD2, PCNX2, PCSK7, PDCD1, PDE2A, PDHA1, PFKFB2, PFKFB3, PGBD5, PGF, PGPEP1, PHACTR1, PHF19, PHF2, PHOSPHO1, PI4K2A, PI4KA, PIK3IP1, PINK1, PIP5K1C, PITX3, PKLR, PLCB3, PLEKHO2, PMM2, POLA2, POLN, POLR3A, POP7, POR, POU2AF1, PPFIA4, PPP1R16B, PPP1R35, PRDM8, PRDX6, PRELID2, PRKAB1, PRKAG3, PRPF4, PRRG2, PRSS8, PSAP, PSEN2, PTAFR, PTCD3, PTDSS1, PTMS, PTPN7, PTPRF, PYGB, PYY, R3HCC1, RAB11FIP5, RAB15, RAB31, RAB35, RAB5C, RAB6B, RAB7A, RAB7B, RAB8A, RAE1, RAI1, RANBP10, RANBP3, RASA3, RASD2, RASGRP1, RASSF2, RASSF7, RAX2, RBFOX3, RBM22, RBM33, RCC2, RCE1, RCSD1, RDH13, RDM1, RER1, REXO1, REXO4, RFLNA, RFX2, RGP1, RGS3, RGS8, RHBDL2, RIPK4, RMND1, RNF10, RNF185, ROR2, RPA2, RPS6KA2, RUFY4, RUNDC3A, S1PR1, SARM1, SASH3, SCN4B, SCO1, SDF4, SDS, SEMA4D, SERPINE1, SERTAD1, SFTA2, SFXN2, SGPL1, SGTA, SH2B3, SH3BP4, SH3GLB2, SHB, SHROOM1, SIDT2, SIN3B, SLA, SLAMF1, SLC12A5, SLC22A11, SLC25A12, SLC25A25, SLC25A26, SLC26A8, SLC27A4, SLC2A6, SLC35A2, SLC35C1, SLC35H1, SLC37A1, SLC37A2, SLC37A3, SLC38A10, SLC38A7, SLC39A13, SLC39A3, SLC49A4, SLC51B, SLC68A1, SLC7A6, SLIT3, SMG7, SMPD4, SMYD1, SMYD5, SNX18, SP140L, SP2, SP7, SPATA2L, SPATS2, SPDEF, SPPL3, SPRY4, SPSB1, SPSB2, SREBF1, ST3GAL1, ST6GAL2, STAB1, STARD3, STMN4, STT3A, STX18, SULT4A1, SUSD6, SYBU, SYNE1, TAMALIN, TBC1D1, TBC1D14, TBC1D22B, TBCC, TCAF2, TCN2, TEAD3, TEC, TENT4A, TEX35, TFAP4, THAP6, TICRR, TIMM10, TINAGL1, TK1, TLCD5, TM7SF2, TMC6, TMEM11, TMEM139, TMEM143, TMEM145, TMEM150B, TMEM160, TMEM184B, TMEM186, TMEM229B, TMEM278, TMEM44, TMEM81, TNFRSF19, TNFRSF1A, TNRC6C, TNS4, TOM1L2, TOR2A, TOX2, TP53I13, TRAPPC12, TRAPPC6A, TRAPPC9, TRARG1, TRIM46, TRIT1, TRMT61A, TRPV4, TRRAP, TSC22D1, TSGA10, TSPAN1, TSPAN14, TSPOAP1, TTC9C, TTLL11, TTYH1, TTYH2, TUBAL3, TXNL4B, TYK2, UAP1L1, UBAC2, UBE2F, UBE2L3, UBE2L6, UBE2O, UBE3C, UBE4B, UBR4, UCK1, UFD1, UHRF1, UNC93A, UPK3B, UQCC2, URM1, UROC1, USP22, USP24, VAMP1, VASN, VIPR1, VIPR2, VMA12, VMA21, VPS26B, VPS36, VWA1, VWA3B, WASF2, WDR81, WLS, WNT11, WSB2, XIRP1, YEATS2, ZAR1, ZC2HC1B, ZC3H8, ZCCHC17, ZDHHC20, ZFAND2B, ZFAND4, ZGPAT, ZNF200, ZNF226, ZNF286A, ZNF362, ZNF423, ZNF502, ZNF710, ZNHIT1
